Paper: PMC10311024
Gene lists read by software from the paper's tables and supplementary files (Rummagene). Names were converted to human gene symbols, whatever the organism studied; row order is not kept.

Column: Table1.docx-1-DE-mRNAs
Genes (344): CCDC149, IGLL1, TNS1, LY6G6F, GP1BB, LTBR, ANKRD9, KLHDC8B, SCGB1C1, ACER2, TTLL7, RTN2, ACRBP, EMP1, TBXA2R, NUP210L, SH3BGRL2, THSD1, PTGS1, SEPTIN10, KLHL6, GFI1B, TUBB6, RASGRP3, CDC14B, TREML1, ZNF90, ABCC3, PF4, SH3TC2, TRIM58, CENPW, HDAC9, ESAM, LPAR3, TBC1D12, CATSPER1, SMIM5, GMPR, CAV1, ST7, CDKN1A, MGLL, ENDOD1, ADI1, ALCAM, MYDGF, PKHD1L1, ELOVL6, SLC31A1, RNF11, SLC14A2, LRMDA, FGFR1, TFPI, PLPP5, SLC17A9, MYO5B, ARMCX6, ZFP42, MAP3K20, CAVIN2, CXCL5, IFI27L2, ZNF768, CAV2, TRAPPC10, NFIB, OR5B21, LIMS1, TAS2R60, CCDC13, CFAP100, CARD9, PLSCR4, PRTFDC1, CCL3L3, BLNK, PLGLB1, BEX3, LAMTOR1, SH2B2, OR52N4, ENKUR, RAB27B, AKAP19, MTURN, PDGFA, CD36, AKR1C1, PNOC, LRRC23, ADAMTS17, PDE3B, APOLD1, ETFA, SNCA, TK2, JCHAIN, TPM1, MEIS1, H2AC11, DENND5B, UGT3A1, MT1X, MFAP3L, ALOX12, BMP6, EHD3, UTS2, NCKAP1, HOMER3, KCNG1, SAMD14, OR2L5, CCDC83, TMPRSS9, VAV2, FSCN1, RUFY1, SPATA13, SLC26A3, PCYT1B, SPDYC, PBX1, ERRFI1, ST3GAL3, ZFHX3, KLHL14, H2AJ, C19orf18, FCRL1, LGALS2, NOL4L, DAPP1, H2AC6, HGD, KCND3, MARCO, HLA-DQB1, CD79B, H3C10, PEBP4, PLAC8, HSPB1, H2BC12, ARL15, PPDPF, OR10G2, INTU, CREBZF, MPP1, SNN, DDX11, RNF208, TSGA10, CRAT, MCUR1, DNM3, DPAGT1, ANKRD18A, COMMD9, RPH3A, AKTIP, ITGB5, UNC93B1, PABIR3, STAB1, NRG1, DLX1, ZNF780A, NENF, SPX, POU2AF1, PKIG, ZNF438, GPR160, FAM47A, NPAS2, AVIL, MDFIC, HLF, SLC3A1, FHL1, POT1, DCBLD2, GSTO1, RGS10, MZB1, ATP5F1E, SPATA9, DNAH6, ZC3H13, ARHGAP6, KCNE5, PGRMC1, BMP7, SPARC, SCGB1D2, GNGT1, SELP, SLF2, SHTN1, CLEC1B, NT5M, MPIG6B, CABP5, FKBP1B, N4BP2L1, LGALS3, MMD, KLHL32, MYL5, RILP, GPX1, NECTIN2, TSPAN4, F13A1, CTTN, PIGK, MYL2, SPAG11B, VWF, MPL, PRSS21, PBXIP1, MYL9, WDFY4, GNG7, HSD17B7, INMT, RAB30, IQSEC2, OLFM2, ZNF385D, PDCD6, TLR3, PRLR, H2AC13, TMEM150C, NT5C3A, TAS2R41, PRDX6, ASAP2, ZMYND12, TMEM144, DNAH14, PRKAR1B, FRMD3, TUBA8, SLC35D2, PARD3, ZBED11, BCKDHB, ZNF532, HLA-DRB1, TPTE, CTSA, TRMT13, HDDC2, POU2AF3, SRSF12, MSN, RAD23B, GP9, PLXDC1, C4orf36, HLA-DQA1, CCL3, ARMC3, PTCRA, LMNA, GRAP2, BEND2, BLK, ATF3, HLA-DRB5, GNG11, HOXB2, IGLL5, ANK1, PCDH9, EFR3B, PDE3A, PRKAR2B, TLE1, DIPK1B, ATF7, TMEM40, CPB2, PDGFC, TLR7, MAPK10, FASLG, PPP1R14A, PEAR1, PARD3B, OR6N1, LMNTD2, ZMYND10, LEPROT, PRDX4, RGS6, RHCE, CLU, TDRP, KIF3A, OR2L3, CDC42EP1, INTS6, NRP2, OR5B12, RAB32, AQP10, ADGRG5, CMTM5, VSIG2, FHL2, ZNF706, TUBB2A, TUBB1, WASF1, PVALB, H2BC21, NAPSA, SUCNR1, GSTA5, ZNF185, PDLIM1, GUCY1B1, SIAE, MITF, ZNF239, SMOX, GDAP1L1, PRKG1, PTPRO, JAM3, PTGER3, ARHGAP8, TM4SF1, LILRB4, MAP3K7CL, XK

Column: Table1.docx-2-mRNA
Genes (254): ST7, ELOVL6, TAS2R41, CDKN1A, GRAP2, TAS2R60, TSGA10, HDAC9, TPM1, FCRL1, SRSF12, SELP, MYL2, SLC3A1, POU2AF1, PLAC8, UNC93B1, SMIM5, ZC3H13, NAPSA, CPB2, OR6N1, TFPI, CCDC83, ARL15, MYO5B, CD79B, LY6G6F, PPP1R14A, ARMC3, PDLIM1, RAB27B, PRKG1, ZNF385D, MYL9, ZMYND10, TMEM40, PBXIP1, ANKRD9, HOXB2, CARD9, OR5B21, PBX1, F13A1, GMPR, KCNE5, RGS10, ZNF768, HLF, ZFHX3, GNGT1, MEIS1, JCHAIN, BMP7, GUCY1B1, H2AC6, H3C10, ABCC3, SEPTIN10, TPTE, BMP6, TMEM144, SIAE, TREML1, HDDC2, CXCL5, GFI1B, TLE1, FRMD3, PRKAR2B, AVIL, VAV2, AKAP19, PRDX6, KCND3, GNG7, CABP5, SLF2, FAM47A, HSD17B7, ARMCX6, SH3BGRL2, MMD, MTURN, ST3GAL3, SPARC, PNOC, SPAG11B, BLK, IFI27L2, ARHGAP6, MARCO, PLXDC1, TBXA2R, PKHD1L1, KLHDC8B, THSD1, CCDC13, RGS6, RASGRP3, BEX3, MSN, CLU, ATF3, CD36, FHL1, TUBB1, WDFY4, MZB1, ZBED11, PLPP5, IQSEC2, ETFA, PTGS1, MPL, DLX1, NOL4L, GSTO1, KLHL6, EHD3, SLC26A3, MPP1, STAB1, SUCNR1, H2BC21, LMNTD2, DCBLD2, MDFIC, H2AJ, MFAP3L, ZNF706, DNM3, FKBP1B, MCUR1, PKIG, CAV2, NCKAP1, MAPK10, GNG11, LAMTOR1, UTS2, CDC14B, CMTM5, ZNF532, ZNF185, PIGK, ANKRD18A, MAP3K20, NENF, DAPP1, RNF11, PTCRA, MITF, BLNK, XK, N4BP2L1, HGD, NFIB, LIMS1, ATP5F1E, TDRP, GSTA5, SPX, SNN, TRMT13, PGRMC1, GPX1, ALCAM, SNCA, GP9, PF4, BEND2, H2AC13, MPIG6B, LMNA, HSPB1, PTGER3, PDGFC, MYL5, PABIR3, SH3TC2, OR2L5, SCGB1D2, PRG2, NT5M, CCDC149, ASAP2, OLFM2, SH2B2, CTTN, TUBB2A, IGLL5, ATF7, ACRBP, SLC35D2, PCYT1B, PEAR1, MGLL, CRAT, TRIM58, INTU, VSIG2, CTSA, H2BC12, PDGFA, ZNF90, INTS6, CFAP100, NECTIN2, PCDH9, KLHL14, H2AC11, UGT3A1, AKR1C1, RAD23B, TTLL7, LEPROT, NT5C3A, ESAM, ZNF438, ENDOD1, JAM3, HOMER3, IGLL1, ALOX12, PARD3, ADI1, NRP2, SMOX, AKTIP, MT1X, PDE3A, RNF208, INMT, ZNF780A, VWF, RTN2, DENND5B, PRTFDC1, FSCN1, CAVIN2, HLA-DQB1, GP1BB, TUBA8, NRG1, LGALS3, TRAPPC10, RAB30, ITGB5, PEBP4, GDAP1L1, ZNF239, FHL2, ENKUR

Column: Table1.docx-4-mRNAs
Genes (36): MSN, TFPI, SNCA, LIMS1, MITF, FKBP1B, CDKN1A, ALCAM, ELOVL6, CREBZF, RAB30, FRMD3, FGFR1, DCBLD2, NFIB, SNN, PDGFC, CTSA, MAPK10, DENND5B, TRMT13, AKTIP, MMD, RAD23B, ZNF532, FASLG, NOL4L, PRLR, CAV1, PLSCR4, ZFHX3, IQSEC2, KLHDC8B, TRAPPC10, FSCN1, ACER2

Column: fcvm-10-1155767.nxml--FC
Caption: Table S2, among which 402 were upregulated and 109 were downregulated (Figures 1C, D). **Table 3**  The top 10 DE-lncRNAs and DE-mRNAs3.39CAV2COLCA2LGALS2IGJCDC42EP1DNAH6BEND2OR2L5KLHL143.11CCDC83GTSCR1TAS2R41PLXDC1RPH3ACPB2OR6N1SRSF12OR5B12
Genes (17): BEND2, KLHL14, PLXDC1, CCDC83, DNAH6, OR6N1, CAV2, OR2L5, POU2AF3, JCHAIN, SRSF12, TAS2R41, CPB2, RPH3A, OR5B12, CDC42EP1, LGALS2

Column: fcvm-10-1155767.pdf-3-mRNA
Genes (19): LGALS2, PARD3B, SRSF12, POU2AF3, RPH3A, CDC42EP1, PLXDC1, CAV2, OR2L5, DNAH6, TAS2R41, OR5B12, CCDC83, OR6N1, KLHL14, BEND2, UTS2, CPB2, JCHAIN
